Paper: PMC5129306
Gene lists read by software from the paper's tables and supplementary files (Rummagene). Names were converted to human gene symbols, whatever the organism studied; row order is not kept.

Column: ijerph-13-01096.nxml--Gene
Caption: resistance and survival. Numerous miRSNPs associated with chemotherapy response and clinical outcomes are identified (**Table 2**)  MiRSNPs as biomarkers of chemotherapy response and survivalSET8CD133KRT81FASFZD4KRASMDM4PDGFCAP-2αCDONmiR-196a-2miR-149pre-miR-27amiR-5197 aDROSHAXPO5pri-miR-26a-1pri-miR-100miR-219-1miR-608KIF3CIFI30DDX20DGCR8RNASEN
Genes (15): KIF3C, IFI30, KRAS, XPO5, MDM4, KMT5A, PROM1, DDX20, FZD4, CDON, PDGFC, DROSHA, KRT81, DGCR8, FAS
